Paper: PMC8494324
Gene lists read by software from the paper's tables and supplementary files (Rummagene). Names were converted to human gene symbols, whatever the organism studied; row order is not kept.

Column: pone.0258202.s002.xlsx-Feuil1-Gene_refGene
Caption: 22 benign, and 2 pathogenic variants located in OTOG (*604487, NM_001277269) and MAN2B1 genes (**S2 Table**)  Variants identified in hearing loss candidate genes in TNDF182-3 patient.This table includes the list of variants identified in hearing impairment related genes following ES analysis.(XLSX)  Click here for additional data file
Genes (22): COL11A2, LOXHD1, PCDH15, USH2A, OTOGL, MET, TCOF1, ILDR1, POLR1C, TMPRSS3, PTPRQ, ESRRB, MAN2B1, OTOA, WFS1, BDP1, OTOG, TNC, NARS2, PEX6, PDZD7, ALMS1

Column: pone.0258202.s003.xlsx-Cognitive_impairment-Gene_refGene
Caption: A total of 403 variants (Table 3) have been identified in the prioritized genes (**S3 Table**)  List of variants identified in the prioritized genes in TNDF182-6 patient.This table includes the variants potentially associated with cognitive impairment in TNDF182-6 patient.(XLSX)  Click here for additional data file
Genes (14): PRDM16, KCNN3, ALMS1, CYP1B1, SLC19A3, ZBTB20, PLEKHG5, PIGV, CACNA1E, APOB, SCN9A, DPYD, PCCB, FMO3

Column: pone.0258202.s003.xlsx-MAN2B1_gene_network_Phenolyzer-Gene_refGene
Genes (15): GHR, HELZ2, RAG1, FDXR, LILRB4, IL4R, MUC5AC, NCR1, LILRB3, LILRA4, SLC19A3, COX8A, HLA-DRB1, TPTE, TARM1
